Paper: PMC4879735
Source: Rummagene, which extracts columns of genes from supplementary tables. Genes are given as human symbols even where the study used another organism, and not in the table's order.

Column: 13072_2016_68_MOESM5_ESM.xlsx-Sheet1-Gene
Genes (968): EIF5B, RB1, RNF220, GNB1, ARPP19, CDK11B, EXOC7, TTC7B, COX7A2, PUF60, RHD, IFI27L2, MBLAC2, MAPT, COG1, ARID4A, RPL39, PPP2CA, ING3, VAPB, PON2, FEM1B, CCND3, RHOA, ABCC1, RAB11A, ATP5F1B, HMGCL, GAPDH, FAM177A1, ATP6V0A1, YWHAE, PM20D1, FBXO9, GTF2A1, CHMP1A, TRAPPC11, DDB1, MDM2, PPP6C, SLC6A6, TAOK3, ATE1, DPY30, PSMB7, PSMC3, N4BP2L2, UBE2I, RPL9, ANXA11, AKIRIN2, TOB2, GNS, RLIM, RAP1GAP2, ITM2B, THAP5, RAB35, COX4I1, ZC3H11A, BCL2L1, NUCKS1, RPL27, HBM, RPLP1, GTF2H1, HDAC3, REEP3, ACTB, GOLM2, PRELID3B, FBXO7, DBR1, CFLAR, HMGN1, EIF2S1, CHP1, RPL13, EIF5, CTDSPL2, JUN, PHOSPHO1, DNAJB9, ZBTB8B, MATR3, PTP4A1, CDC14A, NCOA7, NDEL1, PSME3, STAT5B, COPA, PAFAH1B1, ABTB1, HDAC2, NDUFS1, MKLN1, TPM3, MAP2K3, CUTC, FLOT2, CNDP2, EAPP, ADGRG6, UBN1, HBZ, UBE2A, MFAP1, IGF2R, MVP, PPP3R1, MTPN, HBG1, RBM25, ELOVL1, SMC3, SP3, MYH9, ZNF335, REV1, ARCN1, LPP, RDX, USP4, PDCD10, B4GALT1, TMEM184B, RPL5, NFIA, MAPK1, H3-5, TBL1XR1, ATP6V1A, ASNSD1, ASXL2, AP2M1, SRSF2, SRP14, TIMP3, YIPF4, PFN2, TSC22D1, MED22, TNFRSF10B, OPTN, RAB10, MXI1, CDC42, RACK1, MRPS17, APLP2, DEGS1, IFNAR2, HSPA5, RREB1, UBXN2A, SLC25A36, ADD1, SRSF1, NRBF2, LMO2, COPS5, ZFYVE1, YARS1, DNAJC18, EIF4H, STAT3, HYCC1, ANP32E, GSPT1, TP53INP1, OGA, TAL1, DNAJA1, EIF3H, ACTA1, NCOA4, ZC3HAV1, RIT1, MAPRE2, VCPIP1, U2AF1, TCF3, KPNA6, SNX3, CRK, MEMO1, PAK1IP1, USP34, ATP5F1A, KLHL7, PCMTD1, XIAP, KAT7, STRBP, RBMX, HSPA2, CHUK, ATP6AP2, EPB41, MAPDA, FXR1, SNX2, CLPX, EPAS1, VPS35, DGCR6, GFPT1, RPS27A, COPS4, PSMF1, GATAD2A, RAB18, XK, SRF, HNRNPA2B1, TFRC, RNASEH1, ACTR1A, VPS18, CAST, PPP2R5C, TMEM183A, LZIC, E2F6, EIF4A3, TOLLIP, KDM3A, SLC2A3, EXOC5, CAPZB, SELENOP, MFAP3, E2F1, TRAFD1, MAVS, SRPRA, PSMA1, PLAG1, PDHA1, NR3C1, LETM1, MAP2K1, FOS, VAMP3, ASB9, CLINT1, CCNL2, TPH1, PUM2, YME1L1, DNAJB12, HMGCR, RNF103, PCID2, IFNAR1, TACC3, FGFR1OP2, CTSV, DSTYK, GHITM, MTF1, POLK, TSN, EIPR1, SELENOO, PANK4, DDX1, XPO1, ADA, LAPTM4A, CDC27, NT5C3A, STRADA, CR1L, MOSPD2, NCDN, TCF12, PPP1R21, COPS2, DFFB, UBE2H, VPS4B, TAPBP, TFIP11, RPL3, SNX13, SAR1B, PIAS1, NXT2, WIPI2, YAF2, ZMAT2, TRA2A, LBH, HSPA9, MORC3, TAX1BP1, MX1, IKBKB, MCMBP, PTPN2, XRN2, FECH, FURIN, CTBP1, EDF1, PSMC2, TPD52L2, PRDX6, PIP4K2A, DNAJA2, WDR82, NDUFA5, TRIM41, PSMD9, ITGB3, PPP4R2, SOX4, SPTY2D1, YWHAG, ZBTB7A, CASP3, RPS15, OPA1, RNF126, CARS1, VMA21, NUCB2, IFNGR1, SLC38A2, YWHAZ, MKRN1, RNF114, SUMO3, LPIN2, YBX1, CLIC2, CCT2, CSNK1A1, TBCA, RPL7L1, PSMA3, BTF3L4, MXD1, POLDIP3, SERINC3, ST3GAL6, IRF1, LMBR1, RPL30, SLC48A1, LDB1, G3BP1, NFKBIA, BIRC2, SGMS1, RPL11, RPL32, RPS3, MLX, CD47, SERINC1, IREB2, PRKAR1A, ELOC, SNAP23, SNRK, NMRK2, TRAM1, GPS1, H2AZ1, PSMD4, CD69, TLX3, RPS6KB1, HDLBP, SERBP1, CLASP2, TOP2B, TAP2, IK, WAPL, ALDH3A2, GFI1B, UBE2E3, DNM1L, ARPC4, RABGAP1L, LYRM4, TXN, CHMP2B, ABCC4, CTDSPL, HMGB3, HARS1, NFU1, HNRNPR, SNX27, CNOT7, TOP1, TLN1, MRPL23, OAZ1, CA2, MARCHF5, NELFA, EIF3J, IRF2, PNPLA2, ING5, ITGB1, STK11, ACADL, YTHDF3, ASNS, LDHA, ITM2A, KIAA1191, RBM22, P2RX5, DAZAP1, SARAF, DERL1, EIF4A2, POLR3F, BRAP, ATP6V0E1, VCP, GABPA, SLC9A8, TGFBR1, BRD1, FXYD6, SAP18, SLMAP, MLF2, ABCE1, ENTPD1, RNF11, SBNO1, PDE3B, TMEM11, PSAP, SUMO2, RPS17, NUTF2, RAD21, RPRD1A, DNAJC3, HSP90B1, TOB1, SYNM, UBE2D3, TMX4, CYB5A, CTSD, CORO1C, MEAF6, NDUFB1, SPTAN1, RPL4, COPS7A, RNF166, RNF25, EIF2S2, EIF5A2, FBXW5, XPOT, MAFG, CRIPT, ADD3, SRRM1, PNRC1, DNAJB6, PPP1R12A, RAB5A, PAIP2, SNX5, BTBD9, HACE1, HMOX1, ARIH1, PDK3, RPRD1B, ELF1, SF3A1, TNKS, NDUFA9, LY6E, XBP1, KHDC4, SNX12, ZNF593, JAK1, CNOT2, MEF2A, EIF1, NARS1, SBDS, TRPC4AP, CAT, EMC3, NUBP2, NFE2L2, CLK2, EPS15, PLEKHA3, SRSF5, FKBP4, TCP11L2, APBB1IP, NFS1, PPP3CB, NR2C1, WSB1, PSMD1, DYRK1A, ABHD13, CELF1, GLRX5, RALGAPB, IP6K2, CTSB, ANKHD1, VIM, COPS3, DYM, HAGHL, ITGAV, BAG5, SH3GLB1, STK26, BAP1, SPG7, CISH, SLC25A6, ANKRD27, RGS18, HNRNPDL, SATB1, KATNA1, FTL, HBP1, CIAPIN1, LLPH, OAT, YY1, PPHLN1, HPSE, USP15, DDX3X, MYL12A, NELFB, RPS4X, KLHDC2, PPP6R3, SMU1, CD99, ZRANB2, ATG9A, TARDBP, NAP1L4, KPNA4, SLC26A5, PSPC1, MCAM, FBH1, EEF2, ADAM10, TXNRD1, MBNL1, EIF3I, CREM, RPL7, KDM5B, PHF20L1, NUMA1, PHB2, HDAC1, PIP5K1B, CLP1, CHMP4B, CWC22, SRSF6, DDX6, JARID2, AP2A2, ZCCHC8, RIC8A, EIF3M, INO80, RAB2A, SLC46A3, FLII, RPS10, PDCD4, RPL6, SGK1, TRNAU1AP, CYB561A3, SELENOT, CCZ1, PPP2CB, POLR2B, SPCS1, ZNF326, TNFSF13B, ELOA, MYOD1, CBR1, CUL2, MED20, YBX3, NADK, BNIP3L, NUP85, H1-0, ANGEL1, ZFAND5, FYTTD1, HNRNPH1, DNAJB14, PRELID1, SELENOS, ARID3B, SRSF11, RFFL, WASHC1, STAT1, BOK, ACTR3, SEC23B, SOD1, SLC30A7, MORN4, PSMA2, KARS1, RPL37, TAPT1, YIPF3, GOLGA7, TUBB1, ZNG1A, LY75, RPS6, NR1H3, PSME4, YTHDC1, TRAPPC2, RNF4, AMPD3, LIG3, UBE2R2, ZYX, INCENP, UBE2G1, NRBP1, TAP1, BRD2, TUBB4B, PSMD5, MCL1, FOXG1, ADIPOR2, SLC35B1, RPSA, TBC1D15, RPL22, THOC5, LIN7C, RNF141, TMSB4X, HNRNPAB, HINT1, DTD1, MGAT3, ABCA1, SRSF10, HPGDS, RANGAP1, VDAC2, DDX27, MYLIP, TIA1, AKAP17A, IFIH1, RPS14, RAB3IL1, FYCO1, CNPPD1, TOR1A, DDX5, TTC14, ADRM1, IL15, TFEB, FAM76A, CEP63, PDIA3, ELAVL1, RPS11, SPG21, AKAP9, RPL29, MTERF3, PABPC1, GALNT1, QKI, ATF7IP, PDHB, EDEM1, HIGD1A, RPS3A, YPEL5, COPS8, XPO7, ACTG1, VPS29, CSDE1, TPRA1, SIRT1, EEF1A1, UBL7, RBM5, ARIH2, FBXO32, OGDH, SMARCA2, GGA3, GARNL3, P2RY1, POLR2F, GYG1, SEC62, LSM14A, WWP1, GMPR, EIF3E, SGF29, PSMA4, SUMO1, GLS, FAM53A, SSR2, DDX19B, FNIP1, CTCF, SOD2, OSTC, MAFK, EIF2AK2, NANP, STRAP, ASH2L, USP48, TST, PNPLA8, RPL7A, ADAM17, CYTH1, KLHL24, HBG2, PSMD2, CEBPG, AP1G1, TMEM59, SETD1B, HNRNPM, SSBP3, CHCHD2, MACO1, IFNGR2, RBL2, ING4, HERC2, BORCS8, THRAP3, KAT2A, PSMC1, FTH1, CCT4, JPT1, DENND6A, BCAS2, BSDC1, N4BP1, LUC7L2, PDCD6IP, CCT5, PNISR, SASS6, DHX15, SELENOK, EIF2S3, VPS39, PSMB1, PAM16, TRDMT1, RNF13, RHAG, PSMC6, LYSMD3, ERAL1, BECN1, PNRC2, PPP2R2A, LMBRD1, ACOT9, HBE1, MAP1LC3B, PBX1, TRIM59, TERF2IP, ARF1, DSTN, BTG1, BZW1, SNX14, PDPK1, HSP90AA1, BRAF, AARS1, HSPH1, UBE4A, SLC23A2, SDC4, WWP2, PDS5A, STUB1, USP47, SLC25A3, UBE3C, LAMTOR3, RAB9A, PCSK7, GPR107, ATF4, SUDS3, LBR, RER1, GLYR1, BAG1, SPPL2A, PCYT2, SELENOF, GIGYF2, TBX22, SNAP29, MOV10, VEZF1, SKP1, RPS8, BTBD1, JAK2, PSMD12, CPNE1, TIRAP, EXD2, SPCS3, SDF4, CLTC, WBP4, BSG, LAMP2, PRKAB2, SMAP2, PTBP1, LAMTOR5, UBQLN4, TMED10, LUC7L3, MXD4, HEBP1, HAGH, PSMA7, KPNA1, ST6GAL2, MRPS26, MVB12B, RAP2C, PPM1B, ADCY9, AHCYL1, ARGLU1, CD93, SRSF3, ODC1, EIF4G2, NFYA, CDC40, DIAPH1, VCF1, ATXN3, CLTB, INTS2, ZNF706, SPTLC2, PLEK, SEC24B, BDH1, KLHL15, BCAP29, IRF8, HNRNPD, RPLP0, PCNA, EEF2KMT, CAPN1, RAP1B, RPL35, THOC7, RAB11B, FOXO1, UBE2L3, MIER1, GOSR1, ARL6IP4, AKTIP, IKZF1, ARNT, UFD1, GTF2H5, MAGOH, MKKS, CST3, RMND5A, CHMP7, IFRD1, ASB6, RPL19, SEMA3D, MORF4L1, IRF7, NKAP, CDC73, TPT1, UBE2F, PAPOLA, SLU7, SLC25A46, CD36, ITPK1, MMADHC, CEPT1, CNBP, YPEL2, NDUFV3, SAT1, PPP1CB, GRB2, ARFGAP2, NRDC, CDC50A, CHMP1B, IL2RG, ITPKA, CCPG1, RPL37A, METAP2, HSPA8, JAZF1, RBM24, HSPA4L, SLC71A1, TGM2, USP7, USO1

Column: 13072_2016_68_MOESM3_ESM.xlsx-Sheet1-Unnamed_0
Genes (5): CA2, FTH1, HBG2, PRMT7, HDAC2
